Source: Rummagene, which extracts columns of genes from supplementary tables. Genes are given as human symbols even where the study used another organism, and not in the table's order.

Genes (10): ICAM1, CD68, CD44, PTPRC, CD86, CD14, CR2, ITGB2, CD4, CD80
Column: v1.xml-Table_43_1-Unnamed_0

Paper: PMC4127421
